Gene lists read by software from the paper's tables and supplementary files (Rummagene). Names were converted to human gene symbols, whatever the organism studied; row order is not kept.

Genes (8): LOC124903162 NUDT4 HDAC4 FGFRL1 LAMC1 ADAMTS9 ELF1 ALG8
Column: 41467_2024_Article_47805.nxml-Table_1-Unnamed_5

Genes (8): CPLANE2 PPM1G POLA2 SKIC2 CTBP1 KRTCAP3 AAK1 WWP2
Column: 41467_2024_Article_47805.nxml-Table_2-Gene; 41467_2024_47805_MOESM4_ESM.xlsx-ST28-Supplementary_Data_28_MR_mediation_results_on_gout_heart_failure_and_essential_hypertension_via_SU

Genes (211): IGF1R DHX30 P4HA2 FMN1 CNNM2 FUT8 UAP1 SLC5A9 TET2 SLC16A9 SLC39A8 FAIM2 XRCC3 PC BNC2 ARL15 TLCD1 CNKSR1 NISCH JAG1 INPP5A BICRAL NBPF19 FSIP1 WDR81 NDUFAF6 MAST3 PRELID1 TCF20 SFMBT1 BIRC6 RERG HNF4G SPRYD4 UMOD DNAH2 BAIAP2L1 GRB10 IFIH1 DNAH3 MLXIPL ENKD1 PWWP3A NCOA7 NFATC3 PPHLN1 ARL10 NTN4 MYO9A RRAGD FGFRL1 GCKR HCN4 KLB L2HGDH DPYSL5 CYTIP UBTF TM4SF4 WWP1 NRG1 AAK1 ABCA1 IGF2BP2 SBF2 FAM13A KLHDC7A SLC22A7 CHD9 ERBB4 GLIS3 BCAS3 APOE ARIH2 INS-IGF2 GCNT2 FTO SLC67A1 SLC15A2 TFDP2 TRAFD1 HLF FRK SCAPER REEP3 COG5 NIPAL1 NCOA6 EZH2 POM121C CNTN2 PRR15 ZNF816 RBMS1 SLC14A2 MFSD12 AGMAT HNF4A HDLBP LTO1 CLDN8 DCAF1 RAI14 MPZL2 SUMO1 C4orf36 TANC1 CCDC57 SKI VPS9D1 MECOM KDF1 CPS1 ADGRV1 DACH1 ABCA6 BABAM2 NFAT5 NEU1 KIF9 SHLD2 BICC1 USP2 CENPP SLC29A2 TRIM27 SLC2A9 ABCG2 MAPK10 USP34 PIP5K1B KLF11 FAF1 CEMIP KDM4B WDR20 RPH3A NRG4 B4GALT1 SLC17A1 PRKAG2 ORC4 ADCY9 CRIM1 MACROD1 TMEM258 NSD3 SLC2A2 ELF1 TFCP2L1 HNF1A ATP6V1B1 FNIP1 TBC1D10A LAMC1 ADAMTS9 GMDS HDAC4 SLCO1B1 AK7 ZMIZ1 PPARG PLA2G4A SLC20A2 SLC16A10 GOLPH3L AKAP13 EPB41L3 PDE1A COBLL1 FBRSL1 SOX5 TRMT1L RREB1 DNAJC13 SLC7A9 TAF6L ALG8 R3HDM2 LRP2 SF3B3 ARID5B QSOX2 INSR TGIF1 HOXD8 ENPP3 DPF3 GSDME CUBN SIK2 SH2B3 ITPK1 CCDC125 MEX3A ARL6IP5 ANKRD28 DOCK3 SOAT1 MTX1 PNPLA3 UNC5CL GNAS A1CF FAM53B DHX38 RBM6 ZNF827 CLNK ARHGAP17 ZGPAT
Column: 41467_2024_47805_MOESM4_ESM.xlsx-ST2-Unnamed_9

Genes (164): KDM4B C4orf36 RPH3A NCOA7 SIK2 RREB1 BCAS3 SLC22A11 PLA2G4A LMTK2 BICC1 CCDC57 PRKAG2 GMDS DACH1 CPEB4 UNC5CL L2HGDH GSS TRIM46 TMEM151A MST1R IGF1R SOAT1 ITCH B4GALT1 HOXD8 GSDME ERBB4 UMOD KLF11 FARP2 UBQLN4 SHLD2 CEMIP HBP1 SYTL1 AKAP13 ZHX3 ADCY9 SCAPER IL34 BIRC6 ABCG2 FAIM2 CASP9 FSIP1 REEP3 FAM53B SBF2 DAZAP1 AK7 HNF4A BABAM2 ACVR1 HNF4G HCN4 COBLL1 RERG HNF1A SLC17A1 RGS14 SLC14A2 NTN4 USP2 DR1 APOE INS-IGF2 MECOM EZH2 USP34 CDC42SE2 TRAFD1 FAF1 PDE1A GNAS SLC20A2 CEP89 CLDN14 MLXIPL EFCAB13 ADH1B TEX14 ATXN2 CACNA2D2 CNKSR1 ARL6IP5 SLC2A9 JAG1 TMEM258 ARID1A CNNM2 NRG1 ANKRD28 CPS1 IGF2BP2 HS6ST3 U2SURP RBMS1 ATP6V1B1 CNTN2 AAK1 FTO HLF MAP4 SLC5A9 TGIF1 NAA38 IARS1 ABCA1 SUMO1 SLC15A2 SIN3A SLC22A2 ZNF827 SLCO1B1 NDUFAF6 PDLIM4 SLC16A9 MYO9A ABCA6 DCAF1 DHX38 CUBN PNPLA3 A1CF R3HDM2 CLNK TFDP2 TFCP2L1 SFMBT1 FBRSL1 CACNA1D NRG4 NISCH MAST3 ARL15 GLIS3 VPS9D1 PAX8 ADGRV1 DNAH3 PRICKLE1 CLDN8 XRCC3 ARIH2 FAM13A DDHD2 HERC4 GCKR GBA3 FUT8 DNAJC13 NBEAL2 SLC39A8 LRP2 CUX2 PPARG WDR20 MBD5 INSR INPP5A MAPK10 RAI14
Column: 41467_2024_47805_MOESM4_ESM.xlsx-ST3-Unnamed_9

Genes (56): MYO9A SESN2 MLXIPL CHKA BICC1 CPS1 NRXN2 MACROD1 HNF4G NFAT5 CRIP3 RIPOR2 ABCG2 MLXIP TM4SF4 RAB24 IGF1R MAPRE3 CLNK NDUFAF6 BCAS3 SLC29A2 SBF2 A1CF GCKR SLC7A6 BABAM2 SLC14A2 HNF4A PC ZGPAT B4GALT1 SLC2A9 INHBC PBRM1 LMNA TESMIN HNF1A SLC17A1 ZMIZ1 EHMT2 RAB34 SIN3A PNPLA3 MAPKAPK5 NRG4 CUX2 GNAS GLUD1 HLF RPH3A MRS2 LRP2 SLC22A9 SACK1B IFIH1
Column: 41467_2024_47805_MOESM4_ESM.xlsx-ST4-Unnamed_9

Genes (40): MFSD12 UAP1 KLHDC7A SLC16A10 UBTF ADAMTS9 SACK1B FMN1 SLC22A2 BNC2 ENPP3 PIP5K1B WDR81 ELF1 ARHGAP17 POM121C EPB41L3 GRB10 MPZL2 TCF20 TBC1D10A HDAC4 SOX5 ALG8 DPF3 QSOX2 TRMT1L HERC4 KLB NBPF19 GCNT2 ARID5B CRIM1 ITPK1 LAMC1 FRK NIPAL1 TEX14 FGFRL1 WWP1
Column: 41467_2024_47805_MOESM4_ESM.xlsx-ST6-Unnamed_18

Genes (105): SFMBT1 KNL1 TP53INP1 PRMT7 TMED5 PLA2G15 SLC2A9 TMEM171 PYGB RRAGD FADS1 RNF2 KDM4B KLHDC7A NTN4 LIME1 HLA-DQB1 MAP1LC3A CCDC125 B4GALT1 THBS1 HLA-C SLC2A4RG GNL3 OSBPL11 NOP16 BICC1 SLC16A9 NEK8 THBS3 ZGPAT ARL6IP5 AK7 PIP5K1B CLEC18C PRDM8 POM121C KIAA1191 ZNF320 WDR1 SIMC1 RMDN1 RAB24 EPB41L3 IFI30 PDLIM4 SLC22A7 TSPAN33 HLF MPZL2 SLC15A2 SENP2 AAK1 DR1 CFAP299 OAF SLC22A4 MBOAT2 CPLANE2 ZNF28 P4HA2 ZBTB46 CRIP3 GFOD2 GSTA5 SLC7A9 PALS2 FGF5 GSTA1 RFT1 ABCC10 SMO SLC22A12 PRELID1 PDZK1 GRB10 ANO7 NDUFC2 GLUD1 PRR15 DACH1 TMCC2 SLC5A9 CLTB ENPP3 IDH2 RAI14 ATRAID PTH1R HLA-B GSTA3 SLC47A1 NUTF2 REEP3 MXD3 COA8 XPO1 NCOA7 TECPR1 CLEC18A PABIR1 CASP9 SLC12A8 SLC17A3 PLCL2
Column: 41467_2024_47805_MOESM4_ESM.xlsx-ST10-Unnamed_1

Genes (104): SLC22A7 CLEC18A NEK8 ARL6IP5 ZGPAT CRIP3 GLUD1 PRR15 SLC22A12 CPLANE2 TSPAN33 MBOAT2 REEP3 THBS3 MXD3 POM121C ATRAID SLC16A9 NCOA7 THBS1 PLCL2 XPO1 RFT1 PIP5K1B KNL1 FGF5 B4GALT1 TP53INP1 GNL3 ZNF320 SENP2 HLA-B TECPR1 SFMBT1 FADS1 OSBPL11 TMCC2 SLC2A9 CCDC125 SLC15A2 AK7 LIME1 NUTF2 RAB24 ANO7 TMEM171 SMO DR1 AAK1 PYGB PRELID1 SLC2A4RG PRDM8 BICC1 COA8 IFI30 PABIR1 CASP9 EPB41L3 NDUFC2 PDLIM4 ZBTB46 PLA2G15 IDH2 SLC7A9 HLA-DQB1 NTN4 TMED5 SLC22A4 ABCC10 ZNF28 CLEC18C RNF2 PRMT7 GRB10 MPZL2 SLC47A1 ENPP3 PDZK1 RRAGD GSTA1 SLC12A8 HLA-C KIAA1191 P4HA2 NOP16 SLC17A3 WDR1 GSTA3 HLF CLTB SIMC1 GFOD2 PTH1R KDM4B SLC5A9 GSTA5 OAF DACH1 KLHDC7A RMDN1 MAP1LC3A RAI14 CFAP299
Column: 41467_2024_47805_MOESM4_ESM.xlsx-ST10-Unnamed_2

Genes (75): AK7 KNL1 LSM1 SMO ATP1B3 SLC16A9 RERG SFMBT1 TXN APH1B ITCH CLEC18A RAI14 BTN3A2 DR1 MBOAT2 AAK1 SNUPN MUC1 OSBPL11 TFDP2 IDH2 TP53INP1 RRAGD FADS1 NCOA7 CPLANE2 PPM1E REEP3 CASP9 GLUD1 TMED5 SLC22A11 SLC7A9 NTN4 KDM4B BICC1 MRLN ATRAID PALS2 ARL6IP5 PIGV FGF5 PDLIM4 ZNF320 HP PYGB TSPAN33 COA8 OAF DACH1 CLEC18C HLF ECM2 SLC47A1 TMCC2 ABCC10 TMEM171 SLC17A3 PDZK1 HLA-C COMMD4 CRIP3 IFI30 ZNF28 SKA2 B4GALT1 SLC12A8 SLC5A9 MAP1LC3A PTH1R OGN DAZAP1 CFAP299 SLC15A2
Column: 41467_2024_47805_MOESM4_ESM.xlsx-ST11-Unnamed_1

Genes (74): HLF ARL6IP5 PTH1R CFAP299 COMMD4 SMO SLC17A3 OGN RERG DAZAP1 RRAGD TMED5 NCOA7 AAK1 ZNF320 OSBPL11 ECM2 TXN FADS1 KDM4B REEP3 BTN3A2 CPLANE2 GLUD1 SLC5A9 TFDP2 PIGV DACH1 DR1 BICC1 TP53INP1 APH1B PDZK1 SLC15A2 ATP1B3 KNL1 FGF5 COA8 PPM1E SLC16A9 IDH2 SLC7A9 TMEM171 HP IFI30 MAP1LC3A PYGB SKA2 SFMBT1 ABCC10 LSM1 SLC12A8 CLEC18C ZNF28 CLEC18A AK7 SNUPN TMCC2 ITCH CRIP3 RAI14 OAF HLA-C PDLIM4 SLC22A11 ATRAID MRLN NTN4 MBOAT2 CASP9 TSPAN33 MUC1 B4GALT1 SLC47A1
Column: 41467_2024_47805_MOESM4_ESM.xlsx-ST11-Unnamed_2

Genes (33): RAB24 CLEC18A BICC1 ACSM2B MBOAT2 PRDM8 CFAP299 THBS3 SLC2A9 ABCC10 PRELID1 SLC2A2 CRIP3 MYBL2 TRAFD1 PDZK1 ARFRP1 TNFRSF6B NAA25 PRR15 FGF5 TP53INP1 LIME1 GNL3 ACAD10 SLC22A12 NEK8 TMEM171 ZGPAT SFMBT1 ATRAID ZBTB46 SLC2A4RG
Column: 41467_2024_47805_MOESM4_ESM.xlsx-ST12-Unnamed_1; 41467_2024_47805_MOESM4_ESM.xlsx-ST12-Unnamed_2

Genes (843): PIP4K2C HOXD8 ATP23 CELA2B SKI GGT7 HLA-DQB2 CCS KIAA1614 MYO9A EEF1AKMT2 H4C9 SLC22A5 ZKSCAN3 FAM89B MRPL49 H2BC3 ZNF281 LAMC1 FGF5 CGREF1 MARVELD3 BSN GINS1 DR1 UNCX ARNT UBE2Q2 TMEM116 OGN GPX1 KLHDC7A RNFT1 BBS4 DNAJC13 UGGT2 PARD6A POLR3C EFNA4 IHO1 ZCRB1 HORMAD1 BAG4 LRP1 ECM2 MPPED2 CLEC18A BHLHA15 CIMAP1C DPF3 ITGB6 TRAP1 ARHGEF26 PBXIP1 KAT5 FAM53B SLC50A1 ACSM1 GLYCTK EEF1AKMT3 PMF1 REEP3 GSTA2 AP1G1 CFL1 MAST3 LRRC43 LYRM1 AGAP2 PLPP5 HLA-F CAPN1 SYTL1 PITPNB PSMB10 MAP3K11 FNIP1 TRIM54 SART1 EIF1AD TLR9 ABHD16A RASGRP2 ASPN SYVN1 DZANK1 POLR1H ASAH2B ZNF512 UBA3 RERG FOXA1 NRXN2 H2BC12 DPEP2 PIAS3 CCRL2 RANBP10 GLS2 YAF2 AAK1 SLC30A3 INHBE ARHGAP17 TIGD2 CTDSP2 ORC4 SLC16A9 TRIM8 CTRL LGALS12 ITCH TFAP2B EDC4 TREM2 WDR1 RTN4RL2 CARMIL1 DNAJC4 CARMIL2 DDX28 TH C3orf62 FADS1 ELF1 DCUN1D3 PBRM1 HMGN4 QRICH2 DNAJC3 NUTM2A AFF1 GSDME RRAGD PLAAT5 GSTA1 TRIM39 CSPG4 TM4SF4 RAB24 YIPF4 SEMA7A HLA-DOA TNRC6B NUDT22 CNIH2 STK25 LRRC73 MRLN PPM1M ELL ZNF816 COMMD4 HOXD9 PTCD1 LMTK2 EHBP1L1 RELA SLC2A2 CFAP299 TRIM15 PCNX3 H4C3 FBRSL1 BCL7B IMP3 ASXL2 C5orf47 TPCN2 NINL LCAT GCA TCF19 PPAT PGD USP38 RBM6 SUPT6H MST1R MAN2C1 LAMTOR2 RAB1B HLA-B LSM1 SYT1 PREB ZSCAN16 MBD6 OST4 HLA-C DGAT2 SLC17A2 DNAH1 ZBTB7B PPHLN1 GRK6 C16orf86 PITPNM1 GNL3 HNF4A KLC2 CD160 SLC47A1 NQO1 ZBED8L ABHD12 UQCC5 MIPOL1 PNPLA3 KCNK7 IMMP1L NR2E3 ZNF710 PLEKHM2 CASP9 TBX2 ZNF652 GPR61 HNF4G CCNE2 KLF15 GPN2 DNAH3 SCAND3 ACSM3 BAG6 FTO TBCC GLIS1 WBP4 MRAS INTS8 DDHD2 IP6K2 ATG2A TRIM29 TCTA FIGNL2 CDC42SE2 PRRT1 A1CF LITAF CYP2D6 PCK1 SUFU CDKN2C DUS2 HSD17B11 PSD2 FLOT1 DZIP1 MAP1LC3A SLC17A1 ARPC1A SMLR1 KMT5B ZNF827 TNFRSF10A DDX41 SAPCD1 KLHL8 TFDP2 USP34 SLC39A13 FAU IFT172 TMEM258 BORCS7 THBS3 NRBF2 BMP2K VWA7 MTX1 THBS1 GPHA2 ZGPAT NDUFS7 ENKD1 SLC2A4RG ANO7 DCTN2 ENPP3 KCNA4 NAALADL1 PIGV TM7SF2 PSKH1 VAC14 IP6K1 PPP1R11 MTX2 TP53INP2 MYH7B BTN2A2 ISYNA1 SLC5A11 HSD17B13 SLC15A2 FLRT1 ZNF318 C11orf68 B4GAT1 ZDHHC3 CMIP TRIM46 SLC5A6 SHMT2 PRDX5 DCST2 BCL11A DDX19B LMOD1 ZNF165 TNFRSF6B ATRIP CKB ATRAID OPRL1 ZDHHC18 GTF3C2 TXK ABCG2 CYB5D1 AP5B1 PIGU TMEM266 ZSCAN23 TCEA2 NXPH4 SLC22A12 SLC10A6 FARP2 KLHL18 NKAPL HNF1A ZHX3 AMT H2BC1 HSPA1A MCL1 DRAP1 LMAN2 SLC22A7 NR0B2 SCGN MPZL2 ABCA6 NEO1 TKT DCXR ESRP2 GSTP1 INHBB TRIM31 DYDC2 SIK2 H1-2 BRI3 TP53INP1 ZNF518B HLA-DRB5 GTPBP2 PPM1G SLC12A4 WWP2 PYGB UCN TBL2 ARL2 CCDC12 CASR VPS37D SIN3A NFATC3 VPS51 INS-IGF2 TSPAN33 C4orf36 NEK8 RAPGEFL1 GPR22 IFRD2 MPDU1 RAI14 C4B TRIM26 SETD2 ATP6V1B1 OMD ATXN1L EHD1 GLUD1 TCF23 NUDT19 PPM1K LTBP3 GRAMD2A TSGA10IP CST6 RGS9BP DRD5 EMILIN1 ZNF322 DUS4L FKBP2 CRIP3 TUBD1 BCDIN3D NRM MUSTN1 TCF20 RBM8A BAIAP2L1 HLF PRMT2IP REXO1 WDR81 BTN3A1 G6PC3 FAM131C SKIC2 RNF43 SH2B3 CENPH MBOAT2 SPPL3 HDAC7 NAGA PPP1R14B GCKR TAT GXYLT1 PKM PPP2R1B SSR1 CNNM2 HS6ST3 BRMS1 TRIM38 GANAB P4HA2 SNX15 HEY2 SPDYC ETFA RFT1 ABT1 FBXO22 H3C3 ACSM2B CCHCR1 LRRC45 MARK3 NRG4 RPS6KB1 GOLPH3L EFEMP2 TMEM225B ATP5MF UBALD2 RAB25 PARP6 FAF1 P2RX3 SPRYD4 GBA1 JMJD1C CERS2 GPN1 CLNK DEFB131A PPARG VPS9D1 RPL23A CAND1 NFAT5 PDPR UBA7 CLDN8 H2BC15 ZKSCAN8 ACVRL1 PLA2G15 SCAMP2 TMEM151A SBF2 TXNL4B BTN3A2 EVX2 ITIH4 CSK MACROD1 CDHR4 SFN SLC7A9 CNGA1 FEN1 PRMT7 FAM13A SIPA1 PAPOLA RPP25 ABCC10 HROB MLXIPL RNF39 ENTREP3 ANXA9 DPEP3 ANKRD34A ALG8 KRTCAP3 ARL6IP5 PRAG1 ERBB4 LAMC2 NICN1 PSMC3 SNX17 BICC1 NCOA7 OAF XRCC3 H4C8 BICD2 DNAJC5G CCDC85B AGMAT NRBP1 ZDHHC24 BANF1 CTSK BATF2 TSFM ZFYVE21 RAPGEF6 STX1A EIF2B4 SNUPN RAB34 ADAMTSL4 NOB1 PRELID1 NDUFAF6 NRN1L DTX3 AIF1 NFKBIL1 AK6 IFIH1 ERI2 CATSPER4 TAF9 ACSL6 SF3B2 ADAM15 TDRD12 FNDC4 TECPR1 KCNK4 CTSS CCDC57 MST1 MPV17L2 NOTCH4 PPP1R18 H3C10 STAT6 KDF1 ATXN2 LETM2 EFCAB13 FASN SLC7A6 FRK CLEC18C SMDT1 MUC1 CAD CCND2 CPSF4 EFNA1 BICRAL KRTCAP2 ZNF276 ALG9 CCDC87 NT5DC2 DDX39B SF1 PDLIM4 TMEM81 PRR15 MOK ASIP EDC3 FDXACB1 TSNAXIP1 RHOA SEMA4A NOP58 DAZAP1 FADS2 TNK2 CCDC18 PGBD1 LAYN CDC42BPG TLCD2 DNAJA1 ACD PEX11B ALDH2 RNASEH2C PRKCD CLIC1 TMEM171 FAIM2 SFMBT1 FST BCL2L11 FAP EFHD1 CEP89 PRPSAP1 GLT8D1 RGS14 PAX8 HFE SMPD3 EIF5A2 AQP4 ZNRD2 POLA2 GLI1 BNIPL MEX3A H2AC14 DAG1 VARS2 ZNF888 PACS1 SETDB1 MEIKIN ARNT2 MRPL33 BABAM2 U2SURP ZNF320 COA8 IDH2 MAT1A MAPKAPK5 ZNF513 SLC29A2 SPATA31H1 FTH1 ZNHIT2 CSNK2B ATP6V1G2 SLC22A13 IER3 SWT1 ARHGDIB ZFP57 USP4 NBEAL2 WBP2NL SAC3D1 C4A BMPR2 SUPT7L ISLR JUND RPP21 USP2 ITIH3 PROCA1 MON1A TMC4 IBSP C3orf38 NEIL1 STAC3 ITIH1 YIF1A EFNA3 DYNLRB1 HNRNPUL2 MEPE R3HDM2 PDZK1 ACVR2A TLCD1 PYGM DDX1 SLC17A3 AARS1 ZNF28 INKA1 ZSCAN12 C6orf15 SRGAP2B ZKSCAN5 CTRC PPP2R5B NCOA6 BTN3A3 CXXC5 ABHD1 NUDC HOXD11 PDE4C PTPN23 MBD5 FGFR1 DDIT3 HECTD4 ZNF821 ARHGEF25 H2BC5 KLF11 KIF9 HLA-G KPNB1 STIMATE ASB16 SENP8 NEK4 ANKRD35 ARID1A PC MXD3 NSD1 ZSCAN26 NAA25 TMED5 RNF2 CD68 NPEPPS DPF2 B3GNT4 PPT2 CATSPER1 ENSA IGF1R SPCS1 MRGPRD EIF2S2 PTPN9 SLC4A1AP PKD2 DDI2 FRMD8 TMEM59L RNF157 THAP11 H1-6 AQP1 RREB1 SHLD2 COG5 GRHL1 SENP2 MAJIN VAX2 GPANK1 IQCN TRAIP B4GALT1 ADPGK AS3MT CDK4 STIP1 UVRAG SLC25A21 LIME1 SLC25A45 IST1 MINDY1 CLHC1 RSKR OVOL1 HOXD3 TRPC4AP H2AC6 DDR1 HLA-DRA DCST1 PHETA1 JAG1 CFAP68 PTGER4 ENTPD6 HBP1 DLK2 MUC21 ISLR2 MARVELD2 RAPSN SPP1 ARL14EP HERC6 WDR82 PIK3R2 TET2 MEN1 GSTA5 ASAH2 INSR RPS6KA4 DNAJC16 PRXL2A RGS19 AMPD3 FKBP1A PRSS16 DDIT4L SERPINF2 SEMA3F HLA-A SLC17A4 TMCC2 RCN2 SLC2A9 TRNP1 BTN2A1 IPPK GPHRA MLXIP HSPA1B LTO1 SCYL1 CYP1A1 DUS1L SLC22A4 PLCB3 NSD3 CCDC6 OR2H2 BTN1A1 DSTYK H1-5
Column: 41467_2024_47805_MOESM4_ESM.xlsx-ST13-Unnamed_1

Genes (686): CST6 KRTCAP2 FBXO22 ATP6V1B1 NICN1 SLC47A1 TRIM54 MEN1 HOXD9 FGFR1 RHOA RAPGEF6 ULK3 MINDY1 TRIM46 PACS1 SLC5A6 EFNA3 SLC5A9 STX1A PPP2R5B CLNK SNX17 ZKSCAN3 USP4 B4GALT1 NRBP1 CDC42SE2 TDRD12 TMEM258 FEN1 ZBED8L SETD2 SFN ASIP ZNF281 ZSCAN9 TRIM50 ZKSCAN8 PRMT2IP ARNT NSD3 EHBP1L1 SENP2 ZNF322 YAF2 HNRNPUL2 GLUD1 HLA-C EFNA1 DZIP1 HLA-DRB1 BTN3A3 HOXD3 CCDC12 PPM1G THBS3 MYO9A GIGYF2 CYP1A1 NCOA6 FASN SCGN ARHGEF26 IDH2 SRGAP2B CKB FADS2 ARL14EP MIPOL1 B4GAT1 CCND2 VPS51 ODR4 CFL1 A1CF ENSA SIRT1 PTPN23 LTBP3 OR14J1 NUDC VPS37D KIF5A OAF KIF9 TSGA10IP RPS6KA4 USP38 PRPSAP1 INHBB MTX2 H2AC6 SEMA3F MAPKAPK5 MLXIPL PLPP5 SAPCD1 H4C8 SCAMP2 GBA1 INKA1 RREB1 ITIH4 PGBD1 SF1 ATRAID TRNP1 DDR1 LRRC43 U2SURP MMP24 ABT1 CDHR4 DAZAP1 TRMT61A CEP89 ACVR2A ORC4 FKBP2 NOP58 AP5B1 LETM2 TP53INP1 CIMAP1C EFNA4 AANAT PPP2R1B RCN2 PDZK1 DNAH3 HECTD4 PPP1R18 PKD2 ATP23 VWA7 CTRC STAT6 EIF2B4 TFAP2B MAJIN ARL2 DNAJC4 SHLD2 ZFYVE21 TRIM26 ZNF513 RNF115 IGF1R HP NEIL1 NXPH4 PARP6 SLC15A2 MAS1L CHID1 EGFL8 ZNF512 MON1A RNF157 CDC42BPG BATF2 EFEMP2 DDI2 PNPLA3 IMMP1L ZSCAN16 LRP1 TAT SLC30A3 R3HDM2 PPP1R11 RGS9BP MTX1 SPCS1 PTPN9 SCAP TFDP2 FRK MACROD1 IP6K1 PRDX5 HLA-DQB2 BTN2A1 NDUFS7 KDM6B MBD5 PMF1 FLRT1 ZDHHC18 KLHL8 IQCN CCRL2 KLHL18 HLF ANXA9 ZSCAN12 ZNHIT2 CD160 EIF1AD GCKR EDEM2 PPP1R14B SRD5A2 BAG5 NAALADL1 KRTCAP3 LMAN2 ZNF28 OGN GPHA2 RAB1B SNX33 PRXL2A INTS8 CTDSP2 NRG4 DDX19B ABCA6 IFT172 ANKRD34A ARL6IP5 AGAP2 RRAGD SFTA2 CARMIL1 NR2E3 UBA7 PIGU TRAIP RAI14 GLIS1 P4HA2 GAMT SPDYC PYGB AVIL ENTPD6 HORMAD1 AAK1 FARP2 PBRM1 MRLN BCL11A EDC3 SETDB1 PBXIP1 PLCB3 EEF1AKMT3 PYGM ZFP57 DDIT4L SLC17A1 NQO1 STIP1 NUDT22 HERC3 TMEM59L KCNK4 RAPSN TMEM266 NUTM2A BAG4 LRRC73 WDR82 SLC4A1AP ACSL6 SMLR1 GPX1 DNAJC5G TRAP1 NRBF2 PRRT1 DUSP7 BNIPL UNCX DDX41 CCDC57 ZDHHC3 SLC7A9 H1-6 PPM1K RTN4RL2 HSPA1A MRPL49 LRRC45 HLA-DOA FLOT1 PPM1M H2BC1 ZBTB7B CLEC18A RGS19 MAP3K11 HOXD11 ATG2A GTPBP2 H3C10 QRICH2 B3GNT4 ADAMTSL4 EMILIN1 SUPT7L CCDC6 NCOA7 TPCN2 DRAP1 DR1 TMEM116 ISLR EHD1 DCTN2 SLC22A4 IST1 BAG6 CSPG4 HSPB2 ZNRD2 USP2 ZSCAN31 ELF1 DAG1 KLC2 REEP3 BHLHA15 TRIM31 ATXN1L CCDC88B FAIM2 ABCG2 ENTREP3 GTF3C2 POLR3C MEX3A H2BC15 CCHCR1 HNF4G SLC75A1 ZNF652 DYNLRB1 FTO DNAJC13 H3C3 KCNK7 GLI1 ZNF165 EVX2 SLC22A5 TBL2 NUDT19 MYH7B KLC1 ASPN ITCH H4C3 DPEP1 LYRM1 TRPC4AP TCF25 MXD3 NSD1 JAG1 NBEAL2 MEIKIN TRIM15 UBE2Q2 IMP3 DEMA1 HSD17B13 DCUN1D3 PRELID1 ALG9 CYB5D1 FADS1 NRXN2 FTH1 DDX1 MUC1 CNIH2 BTN1A1 BTNL2 RGS14 TECPR1 NRM NINL NEK4 ZNF518B LSM1 HLA-A GRAMD2A ZCCHC24 TMEM171 GLS2 PPARG PSTPIP1 DCST1 YIPF4 BICC1 VAX2 H2AC14 SKA2 HS6ST3 MOK TM7SF2 SFMBT1 LMAN1L ABHD12 LAMTOR2 IER3 SCAND3 MAT1A H4C9 BABAM2 TBX2 SENP8 NAA25 CAPN1 ZSCAN23 SIPA1 SYTL1 ADAM15 SLC22A12 SLC2A9 DNAJA1 AMT PIGV TRIM74 CGREF1 PROCR RFT1 FOXA1 BAIAP2L1 SLC25A45 TXNL4B CCNE2 TLR9 SLC30A6 SF3B2 DLK2 RNF43 HFE ALDH2 PPHLN1 FDXACB1 EIF2S2 ATXN2 NR0B2 REL ACD PIK3R2 SPATA31H1 KLF15 ITIH1 KDF1 CTSS RNASEH2C MAP1LC3A DUS1L SBF2 DTX3 DCST2 NDUFAF6 CHMP1A ERP29 ZNF821 GANAB MOG TRPT1 TSFM TMED5 OVOL1 SHMT2 SLC39A13 SH2B3 SLC25A21 KPNB1 DNAJC16 SLC17A4 ABHD16A PDPR NOB1 FBRSL1 USP34 SLC5A11 PKM CCDC18 NEO1 SLC22A3 INHBE GPR61 HNF1A ASAH2 TKT MST1 ATP6V1G2 CERS2 CSNK2B TAF9 SLC17A2 TCTA GLT8D1 IP6K2 SLC22A13 DEFB131A GGT7 SNUPN SNX15 XRCC3 INS-IGF2 CSK ARHGEF25 MCL1 CDK4 ECM2 AP1G1 MBD6 ZNF827 GNL3 CRIP3 BTN3A1 PSMC3 HLA-B ABCC10 NT5DC2 SEMA4A BMPR2 CATSPERZ ITGB6 ADM TMEM151A ZNF311 H1-5 PTPN11 GINS1 RASGRP2 PDE4C SIK2 C3orf62 BANF1 SAC3D1 SKI MLXIP ZNF276 PIP4K2C MPPED2 IPPK UGGT2 MARVELD3 PIAS3 DYDC2 GPN2 C11orf68 FGF5 MAN2C1 PITPNB ARID1A ASAH2B H2BC12 P2RX3 PDLIM4 TIGD2 HLA-F HSD17B11 ETFA RAB25 FAU TSPAN33 MARCHF9 SSR1 PLEKHM2 SLC50A1 MUSTN1 ZNF318 STAC3 CELA2B GPHRA IBSP CAD DNAJC3 AGMAT VARS2 DDIT3 BTN3A2 BRMS1 WBP4 LMTK2 ANKRD35 FANCA ITIH3 NKAPL CASP9 UBALD2 TP53INP2 JUND SPP1 RELA VPS9D1 DRD5 DDHD2 STK25 TRIM38 HERC6 ANO7 AK6 BSN UQCC5 HLA-DPB1 BRI3 EEF1AKMT2 BBS4 FAAP20 METTL1 GLYCTK MARK3 WWP2 RBM8A MUC21 JMJD1C HLA-G DNAJC24 XDH BTN2A2 GPANK1 H1-2 TCF23 MAST3 SPATA33 ARHGAP9 SLC17A3 TH TRIM29 RPP21 GPN1 GOLPH3L PPT2 RBM6 PHETA1 PCNX3 DDX39B PRSS16 SLC2A2 SLC10A6 MPV17L2 SIN3A UCN TBKBP1 BCL7B ADPGK DUS4L PAX8 KAT5 THBS1 CFAP68 STIMATE SLC16A9 TMEM81 LTO1 CATSPER1 ERBB4 TMEM225B SEMA7A ZNF888 NFAT5 YIF1A MRPL33 DCXR ZNF710 FAM53B PRKCD RERG CCDC85B SPRYD4 COA8 POU5F1 ZSCAN26 C4orf36 H2BC3 IFRD2 MST1R FST ZNF816 CTSK FNDC4 WDR1 NAA38 HMGN4
Column: 41467_2024_47805_MOESM4_ESM.xlsx-ST14-Unnamed_1

Genes (301): FKBP2 TCIRG1 PLCB3 C6orf47 MRPL49 OST4 NEK8 SLC50A1 COMMD4 C4B SPATA31H1 DNAJC4 ATL3 SNX32 FAP FRMD8 SPINDOC EHBP1L1 NAALADL1 CATSPER1 RAB34 SLC22A10 C6orf15 HLA-C GPR137 SPP1 KCNRG ACADS ESRRA AP5B1 YIF1A GLT8D1 H1-4 TUBD1 ANKRD35 IKZF2 SLC22A25 NFKBIL1 CCNE2 SPCS1 PIAS3 KLC2 NDUFS8 THBS3 TCF19 GSTA1 KRTCAP3 CPED1 NISCH PHETA1 GSTP1 GNL3 PLAAT5 STIP1 CLK2 DR1 PGBD1 ZKSCAN3 LIME1 H4C3 SMIM24 FAM89B H2BC5 SLC4A1 SCYL1 DPEP2 HCN3 TIGD3 ABHD1 PLAAT2 EHD1 PKD2 MYO9A SPDYC ZNF512 TXK MRGPRF MARK2 PSORS1C1 IRF3 MAPKAPK5 CAPN1 RAB29 NRXN2 FAU POLR3C GLUD1 NOB1 PLAAT3 RSKR RNF183 GTPBP2 BSPRY A1CF CDCA5 ITIH1 ACP6 H4C8 ATP6V1G2 ZHX3 SLC17A2 PKLR KMT5B H2BC12 IGF1R SYVN1 SRGAP2B TMEM151A SF1 PSORS1C2 BRMS1 CLNK ITPRID2 SLC29A2 OVOL1 H2BC3 RAB1B RASGRP2 TP53INP1 STIMATE ANKRD34A UNC93B1 PITPNM1 CNIH2 CCDC88B ACSM3 CDC42BPG MAJIN RAB24 LMNA SLC45A3 ZNF518B DPEP3 OAS2 H1-2 SF3B2 ITPR3 HNF4G TRIM46 LGALS12 MYL2 FGF5 BANF1 H1-6 HLA-DRB1 KRTCAP2 DCUN1D3 SAC3D1 H4C9 SART1 PRR15 SKA2 BAD SLC22A9 SUCNR1 HNF4A PYGM NDUFAF6 CATSPERZ TBX2 ARHGDIB TP53 HERC6 FZD9 DRD5 EFNA1 B4GAT1 PROCA1 CST6 TXNIP PNPLA3 PBRM1 RELA MLLT10 LRRC73 EFEMP2 ARFRP1 DPF2 WDR1 PPP2R5B MBOAT2 RNF115 MUSTN1 ZGPAT MUC1 CRIP3 NSD1 NRG4 CYP21A2 PPM1K SLC35G6 TSPAN33 FIBP SLC12A4 RHOD NFATC3 CD160 HFE ZNHIT2 TBL2 SNCG ZNRD2 MTX1 SLC41A1 NUTM2A SLC17A3 CHKA PSMB1 BATF2 MACROD1 SLC7A6 CCDC87 H2AC6 DUS2 KAT5 UQCC5 LTBP3 R3HDM2 TRIM38 RNASEH2C ITIH4 EIF1AD ZNF318 LRP5 SIPA1 CUTA ZCCHC14 TNFRSF6B MLXIP ALDH3B1 B4GALT1 H3C3 RPH3A NDUFV1 PRELID1 MRGPRD HLF PLA2G15 FDPS TCF23 CNNM2 SNX15 TLCD1 SLC2A9 H2BC1 NEK4 MXD3 SLC2A4RG INSR PDZK1 PPP1R14B SUPT6H MEPE SLC25A45 UGCG BICC1 ACSM1 GRK6 FIGNL2 PACS1 MVK CGREF1 MLXIPL STMN3 CFL1 POLA2 DLK2 TMEM266 BCL7B WWP2 SHLD2 BTN3A3 LMAN2 INTS8 PREB RPS6KA4 PCNX3 SPPL3 FNDC4 ITIH3 TM7SF2 FLRT1 C11orf68 SLC17A4 UNCX DRAP1 H3C8 ST6GALNAC4 LITAF GPN1 ABCG2 GBA1 DPH1 MEN1 MAP3K11 RPL23A SFMBT1 ABCC10 KCNK7 CHRNB1 NT5DC2
Column: 41467_2024_47805_MOESM4_ESM.xlsx-ST15-Unnamed_1

Genes (44): CPLANE2 TSFM KCNJ1 SLC5A6 PIGV ALDH2 SKIC2 SKA2 CAD PPM1E CRIP3 SLC2A9 TMEM116 PDCD11 WDR1 POLA2 AAK1 H1-2 PDAP1 SPATA31H1 NRM WWP2 AXDND1 ATRAID MYL3 CKB PHTF2 UMOD ULK3 COA8 NRBP1 PRXL2A NUDT9 ATP8B3 RGS19 HLA-C CTBP1 UBA7 PKD2 ACAD10 MLXIPL KRTCAP3 PPM1G PTH1R
Column: 41467_2024_47805_MOESM4_ESM.xlsx-ST26-Unnamed_1; 41467_2024_47805_MOESM4_ESM.xlsx-ST27-Unnamed_1

Paper: PMC11043400
